Gene lists read by software from the paper's tables and supplementary files (Rummagene). Names were converted to human gene symbols, whatever the organism studied; row order is not kept.

Genes (10): SLC25A25, FKBP2, ZBTB21, FHIP1A, HOOK1, SPATA2L, AP1M2, PLK3, ACVR2B, TSC22D2
Column: 41598_2017_Article_1314.nxml--HN_gene
Caption: were used to generate a significance activation Z-score for each process. Tables 4 and **5**  Top 5 comparison between inter-chromosomal network interactions and Hi-C experiments for healthy and cancerous data1PER3RAB25PLK3UTS211CBWD2PGM5P2HHLA1TBC1D20

Genes (10): HSF1, NEURL4, TSR1, DPH1, PSMB6, C1QBP, ZNF7, SLC25A11, ANKFY1, RPA1
Column: 41598_2017_Article_1314.nxml--CN_gene

Genes (10): GRM8, KIF4A, TPX2, PI16, COL11A1, VEGFD, MMP11, CA4, ADH1B, CPA1
Column: 41598_2017_Article_1314.nxml--Gene_Symbol

Genes (7): KIAA1328, ZNG1A, CSNK2A3, TEF, ESRP1, ZBTB21, NR1D2
Column: 41598_2017_Article_1314.nxml--Chr

Genes (7): PER3, UTS2, ZNG1B, PLK3, HHLA1, RAB25, TBC1D20
Column: 41598_2017_Article_1314.nxml--Chr_1

Paper: PMC5431987
